Paper: PMC11081841
Source: Rummagene, which extracts columns of genes from supplementary tables. Genes are given as human symbols even where the study used another organism, and not in the table's order.

Column: v319.xml-Table_1-GENE
Genes (11): CCL2, NLRP3, ABCG1, IL10, TFEB, IL6, GAPDH, MERTK, MRC1, CYP27A1, ABCA1
